Paper: PMC2551600
Source: Rummagene, which extracts columns of genes from supplementary tables. Genes are given as human symbols even where the study used another organism, and not in the table's order.

Column: 1477-7827-6-36.nxml--Gene
Caption: The oligonucleotide primers for ERα, ERβ, GPR30, MMP-2, MMP-8, MMP-9, TIMP-**1**  Oligonucleotide primers used for real-time PCR, template amount and their annealing temperaturesMMP-2MMP-8MMP-9TIMP-1TIMP-2PAF-RS-1ERαERβGPR30Cyclophilin A
Genes (6): MMP2 MMP9 PTAFR TIMP1 GPER1 MMP8
